Paper: PMC8262199
Source: Rummagene, which extracts columns of genes from supplementary tables. Genes are given as human symbols even where the study used another organism, and not in the table's order.

Column: DataSheet1.docx-0-Gene
Caption: Click here for additional data file
Genes (102): NUDT21, RALA, POLA1, TSG101, ERCC3, POLR2D, CMPK2, TAF13, POM121, MPG, GMPR2, TAF1C, GPX4, MRPL40, ERCC2, POLR3C, PCNA, ARL6IP1, AK1, SNAPC5, POLR2E, RFC5, COX17, FEN1, AAAS, PNP, RRM2B, TP53, POLR1D, TAF12, SAC3D1, POLB, POLR2I, POLR2A, RPA3, TYMS, DGCR8, POLE4, HPRT1, VPS37D, GUK1, DGUOK, RFC2, POLR2J, GTF2A2, SRSF6, RAD51, RAE1, TAF6, EDF1, DUT, LIG1, POLA2, RFC3, TMED2, ERCC1, GTF2F1, SSRP1, DAD1, CETN2, GTF3C5, CSTF3, RNMT, SEC61A1, POLD3, NME1, SUPT5H, PRIM1, POLR1H, APRT, ITPA, RBX1, POLR2G, ZWINT, ZNF707, CLP1, POLR2K, POLD1, UPF3B, POLR2C, POLR1C, SUPT4H1, TARBP2, RFC4, GTF2H3, DDB1, ADRM1, SF3A3, SNAPC4, ERCC8, GTF2H1, RPA2, NT5C, VPS28, BCAP31, POLR2H, GTF2B, DDB2, NCBP2, UMPS, TAF9, TAF10

Column: pore-27-596899.nxml--Gene
Caption: hazard ratio (HR, instant probability of reaching alignment) of each gene, as shown in **Table 2**  The detailed information of selected five genes related to overall survival in patients with ESCABCAP31TAF9UPF3BPOM121DGCR8
Genes (5): TAF9, BCAP31, POM121, DGCR8, UPF3B
